Gene lists read by software from the paper's tables and supplementary files (Rummagene). Names were converted to human gene symbols, whatever the organism studied; row order is not kept.

Genes (18): CUX1 SPEN UBR5 JAK1 FAT1 NRAS CBFA2T3 BLM SF3B1 AFF4 KMT2A KNL1 TNFAIP3 TP53 NOTCH1 PTPN11 BCORL1 STAT5B
Column: can-25-0881_supplementary_table_4_suppst4.xlsx-Supplementary_Table_4-Mutated_gene

Paper: PMC12809113
